Source: Rummagene, which extracts columns of genes from supplementary tables. Genes are given as human symbols even where the study used another organism, and not in the table's order.

Genes (7): BTLA, CD79A, CXCR5, FAM3C, MS4A1, RASGRP3, STRBP
Column: fimmu-14-1257802.nxml--Gene_Symbol
Caption: of relevance were screened in the CTD, based on the 8 feature genes ( **Table 2**)  Interactions between compounds and genes related to SSc in the CTD databaseBTLACD79ACXCR5FAM3CMS4A1RASGRP3STRBP

Paper: PMC10577296
